Paper: PMC7764503
Gene lists read by software from the paper's tables and supplementary files (Rummagene). Names were converted to human gene symbols, whatever the organism studied; row order is not kept.

Column: vdaa151_suppl_supplementary_table_s4.xlsx-Blad1-Unnamed_3
Caption: EGFR and VEGFA, were previously tested in clinical GBM trials and demonstrated limited efficacy (**Supplementary Table S4**)  Click here for additional data file
Genes (12): PSMD2, VEGFA, CDK6, PSMC2, PSMA2, WEE1, NOTCH1, ABAT, CXCL8, SCN1A, TUBA3C, MAPK1
